Paper: PMC11146010
Source: Rummagene, which extracts columns of genes from supplementary tables. Genes are given as human symbols even where the study used another organism, and not in the table's order.

Column: NIHMS1953329-supplement-MMC4.xlsx-TG-ER_validation-Unnamed_0
Genes (8): IDH1, TES, DUSP1, ACTN4, BAG3, ALDH18A1, PLA2G4A, DNAJB1

Column: NIHMS1953329-supplement-MMC4.xlsx-CY_validation-Unnamed_0
Genes (7): BAG3, TES, IDH1, DUSP1, SF3A2, ALDH18A1, DNAJB1
